Source: Rummagene, which extracts columns of genes from supplementary tables. Genes are given as human symbols even where the study used another organism, and not in the table's order.

Genes (5): GCKR, PEMT, LGALS3, PNPLA3, APOE
Column: EDM22-0368.nxml--Gene
Caption: in Table 2 and a series of non-synonymous single nucleotide variants (SNVs) were identified (**Table 3**)  Representative gene mutations identified in this studyPNPLA3LGALS3PEMTGCKRAPOEMul1

Paper: PMC9874953
